Source: Rummagene, which extracts columns of genes from supplementary tables. Genes are given as human symbols even where the study used another organism, and not in the table's order.

Genes (5): IL6, HMOX1, GAPDH, TNF, SPP1
Column: ijn-15-2095.nxml--Unnamed_0
Caption: Primers used for both the target genes and the housekeeping gene are shown in **Table 1**  Primers Used for qPCRIL-6TNF-alphaTGF-betaHO-1ALPOPNCOL1a1Runx-2GAPDH

Paper: PMC7109325
